Paper: PMC7304197
Source: Rummagene, which extracts columns of genes from supplementary tables. Genes are given as human symbols even where the study used another organism, and not in the table's order.

Column: 13020_2020_Article_340.nxml--Unnamed_0
Caption: The expression of two ALRs (IFI**1**)  Analysis of differences in expression levels of inflammasome related molecules in HNSCC by Oncomine DatabaseTCGA head–neck database (n = 290)Fold changeIFI16AIM2NLRP1NLRP3NLRC4NLRC5NLRP6NLRP12NOD1NOD2CASP1IL1B
Genes (12): NLRP12, IFI16, IL1B, NLRC4, NLRP3, NOD1, NOD2, NLRP1, AIM2, NLRC5, NLRP6, CASP1
